Paper: PMC7794513
Gene lists read by software from the paper's tables and supplementary files (Rummagene). Names were converted to human gene symbols, whatever the organism studied; row order is not kept.

Column: 41598_2020_Article_78624.nxml--Down_regulated_genes
Caption: 0.02 to be associated with failure of treatment in the early stage patients (Table **4**)  Molecular markers associated with stage, outcome and cervical node statusEarly stage versus advanced stageVIMHIF1ATWIST2SOX2Cervical node positive versus negativeOccult node positive versus negativePDPNEarly staged OTCC prognostic panelLAMC2DSG2PLAUFOXM1MYO1B
Genes (15): MMP12, MAGEA4, CNGB1, MAGEA6, CXCL1, MMP9, MZB1, MMP3, MMP10, F2RL3, MAGEA3, CCL11, INHBA, MMP1, SPOCD1

Column: 41598_2020_Article_78624.nxml--Unnamed_5
Genes (12): LRTM1, KRT36, DHRS7C, TYR, DCT, WIF1, KRT4, KRT72, CALML6, MYOC, SPINK9, PAX1

Column: 41598_2020_Article_78624.nxml--Gene_name
Genes (17): MMP9, FOXM1, POU5F1, RBP1, PLAU, PLAUR, SPP1, SLC2A1, CDKN2A, LAMC2, DSG2, POSTN, BIRC5, CA9, TNC, MYO1B, PDPN

Column: 41598_2020_Article_78624.nxml--Unnamed_0
Genes (10): HIF1A, LAMC2, PLAU, MYO1B, TWIST2, PDPN, FOXM1, VIM, DSG2, SOX2

Column: 41598_2020_78624_MOESM2_ESM.xlsx-Sheet1-Gene_ID
Caption: Supplementary Information 2
Genes (1607): CENPO, OAS2, IGSF6, FCGR3A, GPX8, KREMEN2, SPECC1, PCDH17, MYO1B, PLXND1, CALML6, COL16A1, C1QB, STC1, FEZ1, PLK1, SSBP4, HLA-C, FGD5, STAU2, CACNB4, JCAD, RSAD2, SLC38A12, MICU3, SHOX2, COL4A6, KRT40, VOPP1, KIRREL1, TNFRSF13B, VAV2, KRT33A, PIK3AP1, MUC21, ANO7, PCSK1, LOXL3, TNMD, LAMC3, ITGB4, PCDH12, PACSIN1, LAMA1, MMP13, LRRC32, KIF19, FAM180B, TNFRSF18, SCG5, SLC25A34, FUCA2, ROR2, SDK2, TM4SF18, C16orf54, STRADB, ADAMTS6, ATP2A1, AMACR, SYNGR3, MYO1G, WAS, DDX60L, STING1, GPR176, NRIP3, ESM1, APOLD1, SCIMP, ID3, ETNK2, GNS, UCP3, LAMC2, CD19, DCBLD1, KRT26, S1PR1, CLEC4D, CDC42EP4, SERPINA1, PAPSS2, GAL, ASPHD1, LPCAT1, CREB3L1, SYDE1, BCAS4, MEFV, COL5A1, ERG, COX7A1, ZBP1, GPD1, ARTN, MARVELD1, C2CD4A, AGFG2, ST8SIA4, ACP3, ELF4, CALHM5, SLC45A4, ALDH6A1, RASGRP4, CNGB1, TNFRSF12A, RGCC, CD7, CD300C, MMP10, SAMSN1, MAMDC2, GZMB, CYTH4, ZMYND15, TAMALIN, ADSS1, APP, FADS3, TREML2, MSR1, VWA1, SELL, MPV17L2, SIGLEC9, RPN1, UGT1A7, COL1A2, ADM, BEND6, CTSL, SLC38A10, IGF2BP1, ARHGEF15, STAT4, HIC1, SMIM10L2A, FKBP9, PXN, RAI14, ACTN3, DENND2C, PDGFRB, HPCAL1, NTM, PTPRH, UBL3, SIGLEC14, ASPHD2, COL4A5, DPP3, MMP25, CCNA1, SHISA9, FABP7, NIPSNAP3B, MINPP1, CDR2, CXCL5, USP46, GJA4, PDGFB, DNAH5, SOX6, IL4I1, RILPL2, SHMT1, ITGA1, PTGS2, ALAD, TNFRSF21, LILRA4, CD276, TMEM158, GALNT6, CBLB, CLEC14A, PPP1R18, NTMT2, NLGN2, MEI1, MCEMP1, CYP3A5, HEY1, MARCHF4, IL10, CSMD2, TDRD6, YWHAH, ABCA5, ZHX1, CLEC4A, TAPBP, DISP2, NIPAL1, PLA2G7, CETP, FOXI2, IL21R, GDF15, SHC3, AADACL2, TMEM44, PDCD4, CHST2, IL7R, P3H3, FBP2, C1QL1, SPATC1, ADGRG3, FBXO40, ELOVL3, STK10, SLC16A7, SLC25A4, MYOZ3, GASK1B, CARD11, NEURL3, EBI3, IRF7, NCLN, TYR, ARSJ, SMOC1, PKD1L1, MEP1A, ARHGAP20, WNT7A, TMEM52, P3H1, MYADM, DHRS7C, SGIP1, TBXA2R, IL3RA, SIAH3, CCNG1, CCN2, ISM1, CYP24A1, PLP1, CLEC4G, LDB2, ABCD3, CMTM3, FMOD, HOXD11, NAT14, CXCR1, ASPN, NEBL, ICAM1, ASB11, NALF1, PLD6, FLI1, GAST, DCHS1, PYGM, SLC41A2, SYNE3, CACNA1H, ABTB3, EVA1A, CHPF, COL4A2, DIPK2B, NOL4L, MS4A4A, LOXL2, FLT4, SAA2, USB1, TNFRSF4, CD180, COL2A1, GPRIN1, MGAT5B, ANKRD6, PEAR1, ISG15, TTYH3, FCRL2, CXCL13, NR4A3, FPGS, TNFRSF1B, CYP27B1, PRSS23, SLC39A1, DOK3, GULP1, MMP2, DLX2, AMY2B, PRXL2C, CRISPLD2, MMP16, SLC7A2, VSTM2L, FOXF1, LYN, APLNR, GPSM3, SH2D2A, GPT, SCARF1, HTRA1, C2orf72, ST3GAL2, TRABD2A, GDF11, COL10A1, HTRA3, BLK, PARP12, IGF2BP2, RAB29, TREM1, TMEM255B, EMILIN2, FOXL1, LRRN4, FADS2, TMC7, SEPTIN9, LSR, CDR2L, MYBL2, LYL1, TNNC2, FOXL2, P2RY6, DDAH1, CSMD3, C11orf24, P2RY8, TFEC, TSPAN15, CHST1, FOXF2, KLHDC1, FMNL3, TPX2, NFKBIE, SLC34A2, SLC15A3, CD86, HLA-F, UAP1L1, ARHGEF2, MYCT1, LRRC15, PDIA4, CLDN14, KRT78, CTSA, RBP1, ZYX, BCAM, SH3PXD2B, SLC6A12, GOT1, GIPC3, GALNT18, CDC20, GAREM2, TYRP1, AFAP1, PTGER2, AXL, KRT36, SLC16A3, PMEL, C2CD4C, FCGR3B, MCM5, WDR49, CD200, APH1B, METTL24, TENM2, HLA-B, XAF1, OR2I1, IL27RA, EFHD2, PROC, PEG3, LILRB5, PDK3, SLC2A6, ECEL1, SCN8A, TNFSF4, GBP1, ADAMTS3, PGLYRP2, GLIPR2, A2M, LAG3, NOVA2, HSH2D, MRPS24, CLIC5, TMEM263, ASPA, MAML3, PRRX2, RAB32, IL6, SORBS1, MS4A1, ITM2C, MMP3, LHFPL2, FNDC1, NAT9, TMEM26, TMEM176A, HOXA1, PCDHGC5, CYBA, SPP1, OLFML2A, CCIN, PLEKHO2, MYLK4, ZNF662, SERPINH1, SPINK5, CREG2, ICAM2, PEBP4, KLHDC8A, C5AR1, GJC1, COX6B2, MYO5C, BCL2A1, TAB3, SYT12, TWIST2, VGF, IRF1, ETFDH, ALOX15, NACAD, FCHO1, SBK2, RIC3, PLOD3, RAB6C, GOLGA6L9, ACADSB, LRRFIP2, SOX18, PILRA, CD79A, ADAMDEC1, CDH5, PCOLCE, COL9A2, RGS16, CAVIN3, SH2D3C, CACNA1A, SPRY4, SSTR2, LBP, PLEKHS1, CD300A, TAL1, RUNDC3A, PLEKHO1, EIF2AK2, MUC13, COL1A1, C12orf75, RASGRF2, ZFP57, P4HA3, COTL1, SULF1, BST2, APOL1, CD79B, SLC11A1, ATP6V0D2, ITGA5, GNGT2, CXCL8, AK5, CAMP, PLEKHG4B, ST6GALNAC5, AQP1, CRYBG1, WDR86, TBC1D30, TEDC2, C3orf70, ACP2, WFDC1, FAM3C, EDN1, CCL20, TRAF4, C1QA, IL12RB2, HRH2, L3MBTL1, COL5A2, PLTP, KMO, THSD4, ACOXL, ENTPD1, TNFRSF9, ALDH1L1, RNASE1, TIPE1, ENDOU, DLC1, LILRB3, CST1, CCR7, CYP3A4, LUM, MET, BATF2, RUFY3, TMEM204, NOSTRIN, FCN1, KIAA0040, PLVAP, DPP4, FAM20C, SYT11, KCNJ8, CATSPER1, KRT3, IL12RB1, FBLN7, CYTL1, CHIT1, OLR1, PLPP4, CSF2, ARPC1B, TAPBPL, KRTAP13-2, SERPINE1, MAGEA3, TESK2, MMP9, ADAMTS4, MAP1S, CA9, CARD10, TMEM59L, CAV1, SPINK9, IL11, ZNF114, HEYL, ADAMTS18, NHLRC4, ASIC2, SELE, FAP, ADGRL4, CHST11, ARRDC2, CEP41, SOAT1, TNFRSF17, IFIT2, P2RX4, THY1, LTB, LCN8, LHX5, CLVS1, TBX21, PAEP, FSCN1, SLC35G2, CSF3, MELTF, CLEC4C, C4B, FUT4, SPINDOC, TGFB1, FUT8, DEFB4B, ACAN, ERFE, SERPINB12, MEOX1, NLRP3, TGFB3, FKBP10, GYS2, TRPV2, ARMC9, CRACR2B, RORC, FOLR1, CFAP251, CFAP46, SCARB1, FOXC2, VAV3, FCRL5, LGALS3BP, SPARC, ALDH5A1, HSD17B14, GOLGA8A, PPM1L, TMEM92, HSPA12B, AKR1C4, PDE1B, CCDC71L, LILRA5, LRRC4B, PITX2, SCG2, C1R, NFE2, IER5L, ARSB, PLXDC1, PLEKHG2, APOL4, SCARF2, SLFN11, LY6E, LILRB4, PHKA1, RHOC, POGLUT2, GPD1L, ENG, FPR1, TPBG, PIEZO2, SLC17A9, DNAH17, BCAT1, LRRC8D, SLK, INHBA, FSTL3, CCNI2, SIRPA, AQP4, TM9SF1, RXFP1, GLCE, ALDH9A1, CRNN, GPR137B, KRT35, ACOT9, CLEC1A, HOXD8, ZPLD1, TMEM182, BEST1, WDR54, SLC20A1, TIGIT, FAM86B2, KLHL5, MMP14, NFKBIA, KRT79, LILRA2, CCDC200, ZNF200, KRT2, IL22RA2, FPR2, CLEC12A, CALB1, BCKDHB, CFAP54, UQCRC2, MIXL1, TCL1A, CLYBL, MYH2, NFAM1, KDELR3, CCN4, CCNF, ECSCR, CDNF, DSCAM, COX4I2, ANTXR2, HAPLN1, MYH10, MS4A7, P3H4, CD209, PEBP1, ACE, MAGEA6, CTXN1, SOX11, MB, NCF2, STRA6, CFAP161, IGFBP4, IKBIP, DRAM1, CHST12, GLIPR1, FNDC3B, POU2F2, IL13RA2, MOGS, PHTF1, PAQR8, TNFRSF10C, LCN1, CEBPB, KRT13, TGFB1I1, ABL2, TSHZ3, COL3A1, MUCL1, COL6A1, CXCL2, NT5C1A, SMCO1, LITAF, RARA, CD14, TUB, IL2RA, ABCA4, APELA, RIN3, ZNF443, TEAD2, FCAR, RNF207, ACY3, ADGRE5, CYP2C19, TPPP2, RBM11, PKN3, RPL3L, CTHRC1, C1orf216, AR, MATN3, TEK, SERPINE2, RHOH, CAB39L, IGSF8, PSMB10, TSPAN11, HTR7, PLAC1, HAPLN3, NRG2, OXGR1, KIAA0232, MMP17, MMP19, RTP4, CEACAM21, KANK3, OAF, COLGALT1, MYL9, LAIR2, PFKM, TINAGL1, GNB5, FCRLA, CNTNAP2, GBGT1, F5, SMTN, CRISP3, GNAI2, MICB, PTPRN, FOXJ1, PDPN, GPER1, APOBEC3A, EMP1, PPP4R4, KCNE4, PTGR1, IL19, RBMS2, CCL21, ST3GAL5, GLA, SECTM1, HOXC8, CXCL9, TPBGL, C2, TRIB1, CHN1, NUCB2, BEX4, CDC42EP2, PIGT, OSR2, DERL3, BGN, COL12A1, TCHH, RASD2, FADS1, ADAM8, RTKN2, PROCR, RELB, AQP9, PPP1R14A, SLC7A7, NHERF2, SIGLEC1, LIMS2, ZNF415, MEIS3, FRAS1, CMPK2, PHKG1, LRRC8C, TYROBP, ISOC1, CLEC4E, ENO3, TCIM, SCIN, SLC24A2, LILRA6, GLB1L, SHROOM3, CNPY3, IL24, LAMA3, CLPTM1L, MAP3K11, HOXD9, KIF3C, NEXMIF, GNA12, RPS6KA1, GPR84, CCDC160, TRPC3, CD80, ITGAM, EPHB4, SPOCK3, POSTN, WNT2, LSMEM1, LILRB2, PXDN, SERPINA5, B4GALNT1, SUSD1, SLITRK5, SLAMF8, WARS1, NOX4, MMP8, CD300E, UNC5A, LIMA1, FCER1G, PHYH, TBC1D24, JAK3, CPNE3, CSTA, CAPN3, THBS1, BCL6B, FAM110D, OCA2, CTSS, TYMP, HOXA10, PLA2G2D, FCGR2A, MAGEA4, AOAH, ADAMTS2, FN1, CEACAM4, RUBCNL, HAS1, MAGI3, NKX6-1, KRT75, GGT5, VEGFC, ADHFE1, FXYD5, QSOX2, SLC25A12, ALPP, CD163, AFF2, GALNT10, NPR1, CXCL3, CD300LF, RGS3, GLIS3, DUSP6, IFITM3, DIS3L2, KIRREL3, TMEM143, NYNRIN, CCL7, SLC6A1, MTHFD1L, NFKB2, SDK1, FCMR, GRAP, NGF, SFRP1, CNTNAP1, MYEOV, FOXP3, GLB1, SLCO1B3, DDX60, FLNA, TMEM184B, CTSZ, NNT, BATF, ELFN1, FRZB, SP110, ELL2, DTX4, DPF1, ITGA6, TIFA, CLIC4, CCDC102B, LAMB4, MAP4K2, PJA1, AKTIP, C1QC, CD1D, CRTAC1, DYNAP, TNC, NPIPA3, GUCY1A1, MAOB, ARHGAP32, COL13A1, ADGRE1, DPEP1, KRT76, ANO1, CLEC7A, RAB3B, TSPAN4, SLAMF9, LILRB1, EPSTI1, DYRK3, RGS2, RNASE2, CR1, SLC4A8, NLRP7, SMAD6, TMPRSS11B, ACKR3, SLC44A4, CDH11, CTSH, KPNA2, ABCD1, PTGFRN, DLL4, FZD2, NFATC4, TIE1, MZB1, CDCA5, SNX10, TMEM200C, CCRL2, B3GNT3, RCHY1, EVA1B, DLG2, PTGIR, EPHB2, TENT5A, PRR29, PLOD1, KIF21B, MFSD12, CASQ1, MISP, CFAP95, RAB11FIP5, ASB8, MUC3A, CTSD, CNN1, AMTN, SEMA5B, LTF, FNDC5, RAB31, SEMA3A, FIBCD1, EFNB1, KLHL6, CGNL1, SELENOM, CES3, IGFBP3, GATA2, RUNX1, NFIX, LOX, SERAC1, PMEPA1, KIF26B, ORAI2, GPR19, RGS19, FABP12, STX1A, HSD17B11, FOXS1, ISLR, TCEAL3, CHRNA10, ADCYAP1, JCHAIN, KRT84, OASL, UBE2L6, GPR39, NRSN2, DHRS2, SLC2A3, OSM, KRTAP3-3, ACVRL1, FOXD2, SHISAL2A, CAVIN1, TMEM106A, PMP22, TMEM150B, TRPM2, CCNE1, RAB3IL1, TMC6, ACAT1, AMER1, ELOVL2, KLHDC7B, PODXL, ICOS, NEK6, CALR, GOLGA8B, NTRK1, THSD1, CXCL6, TFPI2, KLF7, IFI35, FOLR3, ITPR2, ADAMTS9, NCF1, HDAC5, PIPOX, PKMYT1, ELOVL4, FSTL1, SEMA4F, RIPOR3, COL4A1, TAGLN, CHST15, HAUS8, CDH3, IMPDH1, CD22, CEMIP2, DCT, RARRES1, RFX8, MMP11, MYH4, SPINK7, SOCS6, FCGR1A, ATP1A3, GUCY1A2, EHD2, CXCL1, HOXD13, IFI44L, SLC6A4, MCTP1, LTBP1, IL15RA, CLMP, CMKLR1, NPTX2, RAB20, PTAFR, MMRN2, HMGCS2, SLC16A1, TNIP3, RCN3, PIM2, ARAP3, CCNP, SEZ6L2, HOXA11, APOE, CD93, TPST1, WNK4, MILR1, SOCS1, ADGRE2, RIPOR2, HCK, CTLA4, TNFAIP3, TRPC6, ACOD1, HSD11B1, HRH1, KRT72, CTTNBP2, MGLL, NSUN7, LBH, PCDH7, SEMA6B, COL23A1, PLA2G12A, MYLK3, RBP5, RNF180, SNAP25, APCDD1L, JPH1, CUL3, GUCA1A, COQ10A, SIGLEC7, HERC5, RAC2, CAPN11, NID1, ADRA1D, NCOA2, C1S, FAM167B, XYLT2, IRX4, FCER1A, IDO1, ABO, TGM2, MARCKSL1, STEAP1, ACSM3, HHIPL1, OLFML2B, EYA1, GATA6, GALNS, FERMT3, HOXD10, ANPEP, AQP10, CEND1, PIGR, CD53, CGAS, HSPA6, CR2, BMF, CHST7, RHOJ, MGAM, ADA, CCR1, GSDME, ADAMTS15, THBS2, BOC, PGF, RFTN1, ST6GALNAC3, GNLY, SNAI1, COL8A1, EPHX4, SEMA7A, SLC2A4, BID, STOM, FPR3, VIT, USHBP1, KRT4, WIF1, GLS2, TRIM11, XCL2, HES6, BCAR1, OGFR, TDO2, HENMT1, LMTK1, NID2, HSP90B1, FSD1, DOP1B, ALPL, ANO4, BMP1, ADD2, SLC12A5, PHF24, RGS4, PADI4, ADGRE3, EXTL1, MAL, SAMD5, TOX2, ECE1, SRGN, NAGS, F2RL2, NRP2, EDEM2, GBP6, IL20, TIMP1, TMEM119, HYAL2, GRIA3, MSC, C1QTNF1, TK1, PF4V1, CSPG4, SLC27A6, SEL1L3, BATF3, ELAVL2, NMU, SDF4, HK3, PDE6A, RAB42, TNFRSF8, SOX17, TWIST1, PTPRG, ADAMTS12, STK17A, CILP2, CHPF2, NFE2L3, VASP, GLIS2, GBX2, TMEM132C, NOTUM, PARP14, ADAMTSL1, CLC, SELP, KLHL33, TCIRG1, PI15, C1QTNF6, TCF3, LIMD2, IFITM1, COLEC11, GBP5, CBS, SIRPB1, GPR132, CD163L1, COL15A1, DENND2A, MYOC, SERPING1, CLCF1, SCN3A, MIOS, SFXN3, ANGPT2, CRISP2, GFI1, SLC43A2, SIGLEC12, MMP7, ZNFX1, TNFRSF10B, LRTM1, IFNAR2, DLX1, HELZ2, AIM2, CD248, AEBP1, MDK, STC2, CD27, NR3C2, KCNH3, RIGI, LORICRIN, TUBB3, MSN, TBL1Y, RSRP1, FCRL3, MTMR10, PPP2R2A, PLIN1, PHLDB2, FRMD5, CCDC3, KIF17, ADAMTSL2, CERCAM, TGFBI, RAMP3, ALG1, TLR2, COL22A1, EMP3, CDH6, CXCL11, PLAUR, PLAU, TMEM132A, TRAM2, F2R, SP140L, HEXB, MICAL2, VCAN, DPYSL2, PERM1, FAM219B, PTPRB, NRXN2, XRRA1, HCLS1, YPEL4, ENKUR, IFIT3, CAMK2N2, TMEM176B, ARID5A, C19orf38, UNC13A, PAX1, RHEBL1, SHISAL1, GRIN2D, CCL13, MLANA, IGLL5, CTSK, EGFL7, CXCR4, SPOCD1, C3orf52, SESN1, SLC52A2, NRROS, PDIA5, TRPS1, PDGFA, NEB, APLN, RBM20, S1PR4, GFPT2, B3GNT7, HAVCR2, OSMR, IL33R, ZBTB5, BCL2L14, LRFN4, CACNA1C, ADGRF5, NEDD9, KDR, CDC42EP3, AGL, THEMIS2, ALDH1A1, HMGA2, TBX3, MUC16, KBTBD13, PTK7, CCN1, SDS, KCNN4, FBLIM1, OR51E1, APOC1, RANBP9, MYO15B, CCL8, GUCY1B1, ABCG5, KRT81, PTHLH, CLCA4, APBA2, HOMER3, CRACR2A, MMP1, SLC39A8, MUC12, PACC1, PDZD7, PSG5, NEU1, ADAMTS7, SIK1, INHBB, PPDPFL, F2RL3, ACTA2, TNFAIP6, LRRC25, LAMA4, ASB2, GPR153, MPC1, DHX58, ITGAX, CLEC11A, TREM2, FAM124A, PLIN4, LAIR1, ENAH, ST6GAL2, TSPAN9, NICOL1, COL11A1, CDX1, SCN2A, CD72, HAS2, DENND3, CD300LB, EIF5A2, CLDN5, CCL19, HLA-DRB5, IGFBP7, VNN2, COL6A3, SLC26A6, CHSY3, ROBO4, MBNL3, KRT17, SAMD14, ATPAF1, IL18BP, FBP1, ANXA13, IFI44, ZNF469, C9orf152, ZNF727, CSF2RA, COQ9, EMILIN1, C3AR1, MEIS1, FSD2, ACADVL, TLL1, ASB15, TNFSF13B, CXCL10, SAA1, PRR5L, NT5E, C22orf39, SCD5, TRIM46, SPIB, GREM1, SMTNL1, FLT1, IL1B, SYT15, ADAM12, DGLUCY, COL6A2, ACADM, MRGPRF, MAP7D3, MDGA1, NR5A2, HTR1D, CD28, GPR4, HVCN1, FST, KLHL38, ROR1, PDCD1LG2, PGD, ERF, DOK1, ETS1, UACA, SOCS3, SH2D5, ZAN, APOBEC3B, FARP1, CSF2RB, CTSC, FAM89A, ITGA3, CCL11, LGALS1, AGRN, EPAS1, IFIT1, MCAM, ALDH3A2, TLR8, XDH, ARFGAP1, OTOA, SH2B3, PANK1, LIPG, COL18A1, TCN2, SLC16A6, MFAP2, SLC39A14, RFLNB, LGI2, FOSL1, IFI6, TMSB10, IFI16, HLX, SIM2

Column: 41598_2020_78624_MOESM2_ESM.xlsx-Sheet1-Gene_Name
Caption: Supplementary Information 2
Genes (1625): TRIB1, MAL, TAMALIN, RAMP3, CHIT1, IL12RB1, RFX8, ZHX1, STRA6, ZMYND15, FZD2, LRRC8D, CLCF1, ADAM8, PPM1L, C16orf54, EGFL7, ELFN1, PTAFR, LIMA1, IFITM3, NPTX2, ALDH1A1, ZNF415, DIS3L2, GRIA3, IFI44L, ARHGEF15, TMEM106A, KRT4, F2RL2, CCR7, NRSN2, CDX1, TMEM26, LTF, LOXL3, AMTN, SAMSN1, HERC5, ADD2, TGFB1I1, FCRLA, RIPOR2, FLI1, MCTP1, LRTM1, CD14, SLC15A3, B3GNT3, RGS3, CCNA1, CDR2L, FIBCD1, CCDC200, FEZ1, FOXP3, BCL2L14, STAU2, MGAT5B, GPR4, SLC39A14, F5, RBMS2, FCGR3A, C2CD4C, ADCYAP1, C2CD4A, NEU1, SLC39A1, PDGFB, PITX2, ENTPD1, PJA1, CDC42EP2, AQP10, CD180, ZBP1, GAL, PYGM, CAB39L, NPIPA3, DOK3, CSF2RB, PHKA1, ABL2, TEDC2, CRISPLD2, TIMP1, POU2F2, LBP, SEPTIN9, LYN, CD1D, CRTAC1, FLT1, NEBL, RFTN1, MAGI3, IL19, IFIT3, COLEC11, GPR19, APOL1, CHST2, BCAR1, CREG2, ADAMTS6, CDH5, CTSK, PTPRH, EMILIN2, XYLT2, RAC2, PMEPA1, ZNF200, EVA1B, LY6E, MET, PROC, DSCAM, OSMR, ABCD1, HDAC5, SAMD5, FMNL3, SMTNL1, MUC13, CR2, SLC2A4, SFXN3, RUFY3, MRGPRF, FOXL2, CHST7, PIGT, PARP14, PDGFRB, GRIN2D, AMACR, UGT1A7, TPBGL, PTK7, EPSTI1, FBXO40, NLGN2, LAIR2, VNN2, ADGRL4, PF4V1, LAMA1, LOX, NHLRC4, FMOD, GDF11, SPOCK3, HHIPL1, SERPINA1, RAI14, CARD10, ALG1, CCL21, KLHDC1, CRISP3, FSTL1, GPR176, PLP1, RAB42, GNLY, C1QB, PDPN, CAVIN3, BCL6B, PACC1, ANO4, KLHL38, SPIB, CD93, TCIM, IGF2BP2, XRRA1, SSTR2, PLEKHO1, TCIRG1, SH2D5, KLF7, SLC6A12, SYT11, ENDOU, RPL3L, FADS3, CD72, SOX18, ADAMTS3, LPCAT1, TNFAIP6, CXCL1, TDRD6, IL21R, LTBP1, GOLGA8B, BATF, ADA, GPT, FADS1, CLEC4A, CXCL6, RAB6C, RPS6KA1, GAREM2, PLAU, ST3GAL2, SHC3, AGRN, LILRB3, TSPAN11, MMP2, ABO, AFAP1, SIK1, KREMEN2, WDR86, MYLK3, DENND2C, ISM1, ANPEP, APLN, COL15A1, NID2, FSD1, SELL, AADACL2, CDC42EP4, DLX2, SHMT1, CLEC4G, P3H4, KRT79, WNK4, TMEM143, FRMD5, IL3RA, CSTA, TBL1Y, TMEM200C, ASB2, PLPP4, JPH1, SCARB1, TRPS1, LHX1, RGS4, RGS16, KLHDC8A, TMEM132A, SLC20A1, CCDC102B, PLTP, CACNA1H, APP, AMER1, PFKM, TGFB3, INHBA, MMP13, ST8SIA4, FOXL1, CD22, CYTH4, KPNA2, KRT78, RHOJ, L3MBTL1, OLR1, AGL, SEMA5B, MYL9, LRRN4, ACP3, P2RX4, KRT3, ABCG5, NOVA2, ARFGAP1, SLC26A6, ATPAF1, SIGLEC1, AQP4, CLEC7A, CRNN, SH2D3C, CEACAM4, PCDH17, LRRC4B, HOXD11, FBP2, TCF3, GBGT1, C5AR1, NFE2L3, TNFRSF1B, NFAM1, IL4I1, MEI1, SLC6A4, FCRL2, IDO1, ACY3, APCDD1L, DISP2, KRTAP3-3, ASIC2, NFKBIE, CTSA, PILRA, ST6GALNAC5, SERPINE2, HTR7, CD300A, ECE1, SOX11, MMP25, NRXN2, CTHRC1, AATF, DCBLD1, C1QL1, COL13A1, HOXD9, BCAS4, RSRP1, TBC1D30, FERMT3, PGD, MAMDC2, UAP1L1, CHST1, PDE6A, C19orf38, ANO1, NLRP3, SLC27A6, TEAD2, CREB3L1, PDCD4, ICAM2, SLITRK5, CCL5, LSMEM1, KLHL5, ADAMTSL2, NGF, SERPINE1, MICAL2, PLA2G7, TK1, OR51E1, PEBP4, ADHFE1, FCHO1, HLA-C, PTPRB, HSH2D, HEYL, COL3A1, STOM, PLIN4, CYP24A1, MB, ELOVL4, NIPSNAP3B, GUCA1A, AR, ASB15, CMTM3, SOX6, BATF2, PDE1B, COQ10A, TCEAL3, DNAH5, FCMR, KCNJ8, TNFRSF4, CTXN1, LAMB4, MICU3, SLC25A34, MMP8, LILRB1, NCF2, IFI35, RGS19, DRAM1, GJC1, AEBP1, KIAA0040, VWA1, ABCA5, UACA, LYL1, GOT1, PLA2G12A, ERFE, LILRA6, HTR1D, RSAD2, HSD11B1, FABP12, SCARF1, TMEM132C, STX1A, DDX60L, SLC16A3, MARVELD1, FLNA, NFKB2, ADGRE1, EBI3, ELF4, ACADM, ST6GAL2, SLC17A9, CYP2C19, UNC13A, SLC44A4, C4B, DHX58, RAB11FIP5, SDF4, GULP1, SNAP25, PEBP1, ATP2A1, ABCD3, FCRL5, FST, MFSD12, TNFRSF8, TCN2, P2RY6, MYOC, KRT72, CDNF, KRT84, MCM5, BGN, COL4A6, DYRK3, NTRK1, TUB, ALDH1L1, CCNE1, FOLR1, MYH2, CD81, CTSL, GLIPR1, TAPBP, NFKBIA, IFI16, SOX17, CRISP2, GASK1B, MIXL1, COTL1, CHPF, DPEP1, CTSC, SEL1L3, CARD11, OTOA, SLC25A12, IL18BP, F2R, MS4A1, CDH3, SERAC1, APOBEC3A, PANK1, LCN8, TNFRSF9, RCHY1, GLIS2, CALR, CHPF2, GPR137B, SLC39A8, SIGLEC14, C11orf24, ATP6V0D2, COL22A1, CGAS, RIGI, STEAP1, MMP12, TBX3, ETS1, AKR1C4, KRT13, MUC3A, SPON1, ADRA1D, CHST12, PTGS2, LAMC3, DPYSL2, FOXF1, IGF2BP1, DHRS7C, DCT, EXTL1, UNC5A, SCN3A, PRR5L, SNAI1, IL11, CCIN, CNTNAP1, ARRDC2, TMEM52, CCL11, PLEKHG4B, ZBTB5, SLC7A7, SIGLEC12, FOXJ1, CA9, PRSS23, SPECC1, ENG, MARCHF4, TDO2, GOLGA6L9, MFAP2, GREM1, HAPLN3, WARS1, MSN, ADAMTS12, GRAP, PLOD3, MEFV, GPD1, TMEM255B, ASPA, HSP90B1, NEK6, HOXD8, FSTL3, MYH4, COQ9, CCL7, SP110, HENMT1, GFI1, PXN, RUNX1, PGF, TOX2, PMEL, SH2D2A, TREM1, VOPP1, EFNB1, PAPSS2, ASPN, SERPING1, WDR54, CLIC4, MPC1, FPR1, TNFSF13B, EPHB2, MUC16, SYT12, CALML6, IFIT1, PHTF1, GLB1L, TUBB3, ICOS, CYP27B1, RARRES1, PLEKHS1, HMGA2, FGD5, HTRA1, PTGIR, FOXC2, CR1, COL6A1, KDR, WAS, SLC16A7, DYNAP, SUSD1, IFI44, FNDC5, MAOB, VAV2, HSD17B14, FLT4, CXCL13, CYBA, KDELR3, C12orf75, NIPAL1, CLPTM1L, RPN1, CNTNAP2, DERL3, CLIC5, GPD1L, CACNA1C, CD209, HOXC8, CD276, KRT36, STK17A, RUNDC3A, NEDD9, KRT76, MYO1G, SLC6A1, TREML2, SCIMP, C1orf216, IL22RA2, DNAH17, SBK2, GPX8, KIF19, FRAS1, CCL19, PIPOX, IGSF6, RCN3, LITAF, NPR1, MMRN2, RIPOR3, IMPDH1, VSTM2L, KRT26, SEMA6B, NHERF2, ROBO4, MEIS3, A2M, GNS, ENO3, MAP1S, ALDH3A2, TNFRSF10C, IL12RB2, P3H1, ADAMDEC1, PIEZO2, CLDN5, CLDN14, LMTK1, CXCL5, COL4A2, SAMD14, TRPC3, COL5A2, METTL24, PEAR1, MMP10, TSPAN4, FPR3, LDB2, SPP1, LRRC32, BCKDHB, TAGLN, ACTN3, PDK3, HSPA12B, SP140L, FOXF2, LILRB4, NTMT2, TLL1, HYAL2, HIC1, CGNL1, LTB, COL2A1, SLC2A6, TRIM11, RBM11, DUSP6, OASL, ALAD, PGLYRP2, MMP19, ESM1, IGFBP7, FOXD2, PCDH12, GALNT10, SLC7A2, HRH2, KRT75, FRZB, GBP6, EPAS1, PRRX2, GDF15, EMP1, F2RL3, XDH, PI15, NOSTRIN, SOCS1, NRP2, RBM20, CHST15, TMEM44, NEB, NACAD, COL11A1, OAS2, FPGS, C9orf152, ZNF114, NMU, CCN4, CEACAM21, TMEM176A, DOK1, LIMS2, THSD1, MMP3, RAB32, FAM219B, RASGRP4, PKN3, COL12A1, COL23A1, SIM2, APBA2, CSPG4, GNGT2, BEX4, C22orf39, KMO, DOP1B, TMEM150B, SOCS6, OCA2, TPX2, TEK, ITGA1, ANKRD6, BCAM, GPR39, SLC16A1, CD300LB, TNFRSF17, FCGR1A, PLEKHG2, NYNRIN, NUCB2, BST2, NOTUM, SPRY4, ORAI2, LSR, ISG15, CLEC4D, NCF1, NR3C2, YPEL4, CEMIP2, PHKG1, SDK2, SMCO1, PDZD7, MCAM, ECSCR, AOAH, EIF2AK2, UCP3, PPP2R2A, CAMK2N2, CEP41, FOXI2, PIM2, NAT14, MZB1, COL4A1, DLX1, NID1, RNF180, ASB8, FARP1, AK5, FNDC3B, STAT4, RTKN2, GOLGA8A, TTLL11, MYOZ3, MISP, FAM20C, PPP1R14A, TESK2, SLC45A4, ERF, MYBL2, TLR2, MDK, MMP14, ACOXL, FCER1A, FBP1, MAGEA4, RGCC, FCGR2A, ENAH, GUCY1A1, TFEC, KIRREL3, ANTXR2, RIC3, HTRA3, IL24, MTHFD1L, FAM86B2, CXCR4, CTSZ, CD28, TRAF4, EMP3, ID3, CXCL11, CD53, ADAMTS18, SELENOM, LGALS1, GBX2, CBS, MAML3, SLAMF9, FBLN7, CENPO, CD86, APOLD1, PXDN, ANO7, CES3, HELZ2, CD300LF, DLG2, C1QTNF1, TGM2, CLC, CDC20, COL6A2, ARHGAP20, TINAGL1, MELTF, TRPV2, EDEM2, ARHGAP32, P4HA3, LILRB5, CFAP46, HOXD13, CERCAM, CUL3, KIF26B, STC1, CCNI2, ACADVL, RBP5, NCLN, PLD6, SCN8A, TGFBI, KLHL33, DEFB4B, CATSPER1, ACAN, HEXB, SORBS1, CDH11, CCL20, GLIS3, TCHH, CASQ1, IGL, EHD2, LHX5, GLB1, PPP4R4, TPBG, TNMD, OLFML2B, MYO5C, RARA, EVA1A, MICB, SLC52A2, EXOC3L2, SPARC, SPINK9, QSOX2, TNFRSF13B, BEST1, CCR1, TMSB10, IRF7, FPR2, POGLUT2, ADM, MYLK4, AKTIP, SFRP1, MS4A7, LBH, IGFBP4, CLEC4E, LIMD2, DLL4, RXFP1, IRX4, ITGA6, IL7R, TRIM46, CLYBL, SERPINB12, KRT17, PLOD1, ASPHD1, FKBP10, NFE2, ADSS1, HLA-F, MINPP1, HOXA10, LRRC25, PCOLCE, KRT40, CFAP95, ARTN, CRACR2B, VCAN, KLHDC7B, PTGFRN, BCAT1, CTSD, KRT81, OSM, SPATC1, WIF1, BID, SPINDOC, FAM25G, KCNN4, MILR1, COL6A3, PHYH, CAPN3, RUBCNL, FCRL3, COLGALT1, CHN1, SLCO1B3, KIF3C, VEGFC, PADI4, CD163L1, ROR1, TNFRSF10B, LHFPL2, C2orf72, SMTN, ACTA2, RBP1, COL18A1, GPRIN1, CD200, MSR1, MSC, CTTNBP2, AQP9, DIPK2B, PHLDB2, PRXL2C, SIAH3, ICAM1, FAM110D, SHISAL1, PROCR, EMILIN1, PERM1, MPV17L2, NOX4, CACNB4, FUT4, BOC, PSMB10, PTPRG, TCL1A, DPF1, DPP4, JAK3, RTP4, SLC35G2, GPER1, SIRPB1, EFHD2, MATN3, ADGRG3, UQCRC2, NAT9, GALNS, INHBB, BMF, TPST1, ADAM12, PCDHGC5, HOMER3, PAQR8, SRGN, TMEM119, EDN1, OLFML2A, TNFRSF18, IL6, SESN1, CCL13, OGFR, ABTB3, CCNP, IFIT2, SLC2A3, ADAMTS4, BEND6, C2orf81, GALNT18, DDAH1, TENM2, DENND3, CHST11, CCDC3, PLXND1, PARP12, SDS, CD27, OR2I1, ADAMTS15, TMEM182, LILRA2, EPOP, MAGEA3, SEMA7A, SLC11A1, SPOCD1, HOXA11, TREM2, TNFSF4, WDR49, APH1B, SHROOM3, RFLNB, PLA2G2D, TMEM204, ALDH9A1, FSD2, EPHX4, SAA2, ARSB, MARCKSL1, UBE2L6, S1PR2, SSTR3, FN1, GIPC3, TNFRSF21, ANGPT2, LRFN4, ZAN, COX6B2, ARID5A, TIE1, SLC16A6, SLC4A8, COL1A2, NICOL1, IER5L, VIT, LAMC2, GNA12, FAM89A, CLEC11A, LAMA4, SULF1, TRAM2, CALB1, PDCD1LG2, CBLB, MDGA1, RAB3IL1, PCDH7, FABP7, P3H3, ACADSB, CD300E, AXL, OSR2, CDR2, FSCN1, SIGLEC7, HLA-B, SCARF2, CLEC4C, CLEC12A, GPR132, ACP2, STRADB, PDIA4, NEXMIF, CMPK2, STK10, KCNH3, LILRB2, COL10A1, ACE, SIGLEC9, GSDME, ADAMTS7, BLK, BMP1, ZPLD1, SLC24A2, PPP1R18, APOL4, TRABD2A, THBS1, SMAD6, WNT2, TIFA, HAUS8, NCOA2, FCN1, MMP9, CNPY3, GZMB, ELL2, KCNE4, TMC6, HLX, NSUN7, KRT33A, PRR29, ACOD1, MAP7D3, C3AR1, CEBPB, CCDC71L, ERG, BHLHE40, S1PR4, SLAMF8, EPPK1, GNB5, TMEM263, HCK, SLK, RILPL2, HEY1, FBLIM1, PLVAP, IGFBP3, HAPLN1, KIF21B, ASPHD2, EPHB4, PACSIN1, SH2B3, MYO15B, IL13RA2, SSBP4, DGLUCY, ELOVL3, CXCL10, THEMIS2, JCHAIN, FCGR3B, LRRC8C, TSHZ3, SOCS3, SHISA9, SNX10, NKX6-1, MEP1A, HRH1, TTYH3, CAV1, THY1, LIPG, GATA2, PLXDC1, COX7A1, CRACR2A, C1QC, TMEM158, HAS2, PALM2AKAP2, SDK1, NT5E, USB1, FOLR3, CXCL8, CLEC14A, ARMC9, ITM2C, CEND1, TYMP, ACKR3, HOXD10, ZNF662, ALPL, SCG5, RNASE1, MAP3K11, TMEM92, CSMD3, IRF1, RAB29, GBP1, CSF3, IGLL5, TM9SF1, ITGA3, CETP, CYTL1, HK3, TLR8, TWIST2, DENND2A, HCLS1, TPPP2, MYADM, GUCY1A2, THSD4, KIRREL1, PTGR1, CD163, NRG2, RELB, AGFG2, SCIN, RASGRF2, MMP16, SLC38A10, PTHLH, CDCA5, CCL8, KIF17, CCL18, MGAM, CXCL3, PLAUR, CYP3A4, CD7, CCL4, MMP7, PPDPFL, SCD5, TFPI2, SECTM1, KANK3, GPSM3, ATP1A3, IL33R, ITGB4, PMP22, ELOVL2, TWIST1, HAVCR2, TNFRSF12A, RNASE2, CCN2, ARHGEF2, PSG5, PLEKHO2, ST6GALNAC3, NLRP7, DHRS2, VASP, TGFB1, SYT15, SELE, ZNF469, CDC42EP3, ACOT9, ADAMTS2, EYA1, MUC21, GPR84, CXCL9, USP46, ADGRE2, FAM180B, LOC102724971, GPR153, C2, TAPBPL, CALHM5, ISOC1, ALPP, HLA-DRB5, RAB31, SGIP1, LUM, FAP, PEG3, FUT8, LAG3, IL2RA, MYH10, WFDC1, FOSL1, CSF2RA, CD248, TIGIT, OAF, PTGER2, THBS2, PIK3AP1, FUCA2, AMY2B, TBXA2R, TYR, SYNE3, SPINK5, CCNG1, PCSK1, POSTN, ACSM3, PDIA5, LILRA5, LGALS3BP, SLC25A4, VAV3, PKMYT1, KRTAP13-2, FKBP9, ZYX, CTSS, PIGR, GBP5, NEURL3, LILRA4, SCG2, SIRPA, CAVIN1, RASD2, SLC34A2, CSMD2, FADS2, GJA5, PKD1L1, MIOS, MUCL1, SAA1, GYS2, FAM167B, CACNA1A, IFITM1, LRRFIP2, ABCA4, COL9A2, LGI2, GFPT2, NRIP3, CTSH, ANXA13, BATF3, RHEBL1, WNT7A, NNT, SEMA3A, NAGS, ARPC1B, KLHL6, LILRA3, AIM2, IL20, ADGRE3, MEIS1, HOXA1, APOBEC3B, TMEM184B, ADAMTS9, HVCN1, XCL2, GJA4, CHRNA10, CNN1, HAS1, LAIR1, NR4A3, MYCT1, JCAD, SLFN11, EIF5A2, LOXL2, LRRC15, CFAP54, CILP2, KIAA0232, SYNGR3, PDGFA, CAMP, MLANA, PCDH20, PLAC1, C1QTNF6, COL1A1, MOGS, CYP3A5, TSPAN9, MS4A4A, SERPINH1, ECEL1, CD300C, TENT5A, C3orf52, ALDH5A1, YWHAH, COL8A1, RAB3B, SMOC1, COL16A1, SELP, HSPA6, IFNAR2, SPINK7, FXYD5, ITPR2, CCL3, SERPINA5, PTPRN, MBNL3, SCN2A, ZNF443, CST1, SH3PXD2B, CLEC1A, GGT5, ACAT1, CHSY3, DDX60, CSF2, GATA6, NFIX, SHOX2, HMGCS2, IL10, LAMA3, XAF1, ITGAX, TBC1D24, ENKUR, C1QA, CD19, TYROBP, MYO1B, CCN1, FAM3C, IL1B, GAST, IGSF8, ACVRL1, MYEOV, ALDH6A1, RHOC, MCEMP1, CPNE3, APOE, VGF, CFAP161, ZFP57, NRROS, RGS2, UBL3, PAX1, CLCA4, TIPE1, STING1, MGLL, DCHS1, FAM124A, TAB3, ROR2, TSPAN15, MTMR10, CNGB1, KBTBD13, HPCAL1, ITGA5, ST3GAL5, CMKLR1, MMP1, GLS2, AFF2, ARAP3, PLK1, CLVS1, STC2, CLMP, RAB20, MMP17, CCRL2, C1R, PAEP, RORC, NOL4L, MAGEA6, IKBIP, TRPM2, HES6, MRPS24, C3orf70, FCAR, TM4SF18, TBX21, SYDE1, ELAVL2, DPP3, TAL1, MUC12, COX4I2, TNC, TMPRSS11B, BCL2A1, MT-CO3, PLIN1, SLC41A2, CD79B, CCNF, COL4A5, ADAMTSL1, GUCY1B1, LCN1, FCER1G, IFI6, CD79A, SLC38A12, FNDC1, NALF1, OXGR1, ISLR, CDH6, NR5A2, AQP1, SEMA4F, B3GNT7, CXCL2, SEZ6L2, GLCE, DLC1, C1S, KRT35, TMEM59L, B4GALNT1, RANBP9, TNIP3, CFAP251, DTX4, ETNK2, NTM, RIN3, GLIPR2, TMC7, TNNC2, P2RY8, NT5C1A, CD80, S1PR1, GNAI2, ALOX15, MAP4K2, ADGRF5, GLA, USHBP1, TRPC6, HSD17B11, SHISAL2A, IL27RA, MEOX1, ASB11, CXCR1, FOXS1, PODXL, MMP11, SOAT1, TNFAIP3, IL15RA, KRT2, TYRP1, CAPN11, NFATC4, ETFDH, RHOH, APLNR, SLC43A2, CCDC160, COL5A1, APOC1, ITGAM, ARSJ, SLC12A5, GALNT6, TMEM176B, CTLA4, ZNFX1, RNF207

Column: 41598_2020_78624_MOESM1_ESM.doc-1-Gene_Name
Caption: of patients (n = 12) studied by transcriptome sequencing is shown in Supplementary Table **S1**  Supplementary Information 1
Genes (10): IL6, GNB5, APP, PDE6A, GNGT2, PTGS2, TGFB1, CXCL8, LYN, HLA-DRB5

Column: 41598_2020_78624_MOESM1_ESM.doc-1-Gene_Name_1
Caption: of patients (n = 12) studied by transcriptome sequencing is shown in Supplementary Table **S1**  Supplementary Information 1
Genes (10): S1PR1, GNB5, FPR2, NMU, CXCR4, APP, GNAI2, GNGT2, CXCL8, SAA1
